Paper: PMC9515404
Source: Rummagene, which extracts columns of genes from supplementary tables. Genes are given as human symbols even where the study used another organism, and not in the table's order.

Column: mmc2.xlsx-pathfindR_-_Converted_Genes_and-Unnamed_1
Genes (11): ABCA7 APP C4A CAPN2 CD5L CDKL5 CRISPLD1 FGA HSP90AB1 NEFH TCHHL1

Column: mmc1.docx-0-Gene
Genes (87): A2M ABCA7 ADIPOQ ALDOA APOA4 APOE APP BCHE BLTP3B BST1 C3 C4A CAPN2 CCL4 CD5L CDKL5 COL6A3 CP CPS1 CRISPLD1 CRP CSF1R CST3 CTSB CTSH CYCS DCXR DKK3 DNAH1 DNAH12 FABP5 FGA FGF2 FGF21 GDA GM2A GOLM1 GOLT1A GOT1 HBE1 HEXA HPX HSCB HSP90AB1 HSPA1L HSPA5 HSPA8 ICAM1 IL4 ITIH2 LAMP1 MASP2 MIEN1 MMP3 MSN MYO10 NCAM1 NCAM2 NEFH NEFL NEFM NPC2 NRP1 OLR1 PEBP1 PLD3 PRDX3 PRG4 QSOX1 RSF1 S100A9 SAA1 SCRG1 SELE SERPINA1 SERPINA3 SERPINF1 SERPINF2 SERPING1 SIRT2 SOD3 SPP2 TCHHL1 TNNT3 TRAP1 TUBA4A VCAM1
